Paper: PMC8809251
Source: Rummagene, which extracts columns of genes from supplementary tables. Genes are given as human symbols even where the study used another organism, and not in the table's order.

Column: mmc2.xlsx-Sheet1-Host_gene_s
Caption: were analyzed after stimulation with PMA and 125 cells after treatment with medium alone (**Table S2**)  Table S2. List of proviral species, their corresponding chromosomal integration site features, and their HIV-1 RNA expression profiles after in vitro stimulation with PMA/ionomycin or incubation with control media in study subjects 4 and 7, related to Figure 7
Genes (73): GPBP1, SYNE2, PGAP1, ZNF41, RDX, JAK1, TNRC6B, KCNN3, NF1, RNF157, SOS2, ZNF573, PPP6R2, ERCC6L2, MROH1, CHD6, TCF25, ADAR, HTT, TNRC6C, ARIH2, SBNO2, NFKBIL1, APOBEC3C, GRAP2, HIF1A, CCDC57, NEMF, SH3GL1, NOTCH2, CD53, ETNK1, BMAL1, MGAT4A, CBL, DKC1, MYBBP1A, KAT7, APC, PRMT2, WDR7, FASTKD1, ARID1A, PTBP3, NFAT5, CCM2, NSF, LRBA, DCAF7, BAZ1A, NFATC3, CYP3A5, BRCA1, CLASP2, KLRG1, FYB1, ZNF274, BACH2, C2CD5, ZNF525, KDM2A, DUS2, SMARCC1, RAD54L2, PTPN2, NPLOC4, EXOC2, ADARB1, ZBTB49, MORC3, CCDC85C, CHD9, MCUB

Column: mmc1.xlsx-3Mar21-Host_gene_s
Caption: the remaining proviruses displayed various structural sequence defects precluding active viral replication (Figure 1B; **Table S1**)  Table S1. List of proviral species, their corresponding chromosomal integration features, and their HIV-1 RNA expression profiles in ex vivo assessments of study subjects 1–6, related to Figures 1, 2, 3, 4, 5, and 6
Genes (348): MARF1, FAM13A, ADARB1, METTL15, DYNC1H1, TBC1D2B, SGMS1, KDM2A, RNF214, PBX3, MROH1, TRAF3, UBE2Q2, RPS6KA3, VCL, ZNRF1, ZCCHC7, AAK1, IARS1, CAMK2D, SECISBP2L, PDK3, PRKCA, SLC44A2, PUM1, GRSF1, ESCO1, TNRC6B, ATN1, GRAP2, ACSF3, ARMH3, MAP3K3, DPF2, NUDT4, MOSMO, SUMO2, PTPN1, DAP3, EP400, UPF1, TSG101, STK11, BCL7C, NLRC5, GET3, SPEN, SCNN1A, RETREG1, KIF13B, MRTFA, KDM3A, CRKL, MAST2, KIF21A, USP9Y, IKZF3, RNF34, YWHAE, NSD3, LDLRAD4, HTT, UNC13B, CREBBP, ANKRD11, SACM1L, TAF1, ST13, ARID1A, TRAT1, WASHC1, RSRC2, CUL5, UBE2D2, PBRM1, NCBP3, H2AC6, NPLOC4, GGA3, ACTR3, EIF4G3, SEPTIN9, DNAJC18, RANBP9, CSNK1G2, EEIG1, DCUN1D1, IQGAP2, SLC25A40, ADGRE5, LSM14A, FUS, PLAAT3, VPS8, TAF2, RPS19, PRDM2, ACOX1, GATAD2A, BRD1, PRR19, MYH9, SETD3, PPP6R3, PSMB2, TBC1D4, BUB1B, CHMP4B, QRICH1, EVI5, PITPNC1, GON4L, TYW1, NACC2, AUH, IFNAR1, ERCC6L2, SMG6, IFT38, UBE2G1, RAC2, COTL1, PRKCQ, VARS1, FRY, DGKA, PIP4K2A, CYBC1, NVL, TGFB1, APC, ZAN, OGDH, MICB, WBP1L, IP6K1, RUNX2, MORC3, ATOSA, RAD51, ERMP1, ZNF91, FNBP1, USP25, ADD3, EHD4, BACH2, PARPBP, DNM2, TOM1L2, LEF1, RB1, PXK, FUT8, CYTH1, WASF2, BRD10, ZNF850, SFMBT1, SETX, CEP85, ZNF557, LPP, TMBIM6, SLC35A3, USP3, NR2C2, PRRC1, ZNF737, FBXL20, GIMAP8, CNTRL, VPS13B, PACS1, METTL8, CENPC, PPP3CC, MACF1, ANKRD31, UBA6, IRF2, E2F3, FOXK2, PGM2L1, CTSS, SF3B2, NCAPD2, ZC3H18, KMT2A, TPM3, USP49, THRAP3, DAB1, ADTRP, CTCF, ARHGEF3, MEGF8, JAK1, TUBA8, DAZAP1, PIK3R1, ARID4B, ARHGEF12, CNN2, MFSD12, CD58, CNOT4, USP6NL, HSPBAP1, ACAP2, XPO6, FANCA, RALGDS, SERPINH1, DNMT1, ZNF609, FBXL12, SNTB2, NPEPPS, VDR, SPG11, NFKBIL1, ETFA, NDUFA6, C6orf89, EED, GTF2E2, ANKLE2, HBS1L, PIBF1, RNF157, RCOR1, SLC23A2, CCDC30, COL5A1, VPS13D, SNX25, ZKSCAN8, WNK1, DPP8, KXD1, RPRD2, LUZP1, HAPSTR1, TANGO6, FGD3, IL12RB1, SLX4IP, RNF216, ASH1L, BRD4, TNRC6C, SCMH1, ARHGAP35, DCLRE1C, ZBED4, ASAP1, RAB11FIP3, UBAP1, MAPK14, RAD18, GBF1, SKAP1, ZNF140, NSD1, EPB41, SHCBP1, PTPN4, HIVEP3, TEX2, C4B, SCYL1, UBTD2, NDUFAF2, ZNF226, RIMKLB, PSMF1, TAB1, DLG1, ABCC1, DAPK2, CLIP1, DIAPH1, PLEC, MYCBP2, PATL1, FRMD4B, TBK1, SLC9A6, HFE, RBX1, ARNT, CYLD, HNRNPC, TARBP1, NMD3, MAN1A2, RBL1, CCDC57, TSEN54, REV1, RBM15, CHD6, SAE1, SMARCC1, TUT4, CHAF1A, PSME4, EXOC7, CNKSR2, MCOLN2, VRK1, LCOR, PPP6R1, RAPGEF2, IL27RA, GPHRA, IQGAP1, RPTOR, CLIP4, CNOT6L, TCF3, CFAP299, NT5C2, ZNF529, ZNF701, IL2RB, ITPR3, NUP98, ITGA6, STAU1, KIAA0753, EEIG2, ZSCAN22, SLC30A7, KANSL3, TRPC4AP, VAV1, MCF2L2, NCOA7, PHACTR4, ARHGAP24, ASPSCR1, DNAH1, NDC80, NAA38, MED15, TMEM65
